Gene lists read by software from the paper's tables and supplementary files (Rummagene). Names were converted to human gene symbols, whatever the organism studied; row order is not kept.

Genes (12): ARSB, ARSK, GALNS, GLB1, GNS, GUSB, HGSNAT, HYAL1, IDS, IDUA, NAGLU, SGSH
Column: 12987_2022_Article_373.nxml--Gene
Caption: These MPS types are summarized in Table **1**  Summary of traditional MPS types, characteristics, and available treatmentsIDUASevereIntermediateMildIDSAges 1–4SGSHNAGLUHGSNATGNSAges 2–4GALNSGLB1ARSBGUSBHYAL1ARSK

Paper: PMC9484072
